Paper: PMC6782011
Gene lists read by software from the paper's tables and supplementary files (Rummagene). Names were converted to human gene symbols, whatever the organism studied; row order is not kept.

Column: aging-11-102298-s004.xlsx-GSE73121-gene_symbol
Caption: 37 metastatic KIRC patient-derived xenografts (PDX) tissues. The detailed gene expression data were listed **Supplementary Table 6**
Genes (634): DR1, POLR1H, EIF1B, NUAK1, LPXN, RPL30, GNPNAT1, RPS27A, GOT2, USP10, ATP5F1E, MT-ND6, MT-ND3, NBPF8, ADAR, VAMP8, RPL18, SBDS, NUP205, PALM2AKAP2, LAMA1, HSP90AB1, NAV3, ZNF468, POLR2B, GSTO1, ERVK3-1, HSPA4L, CLK1, BST2, RRP8, SERPINA1, ZNF473, HEATR1, ABL2, SNX16, PLK2, CWF19L1, MOK, TRMT112, RNF114, TFB2M, MCAM, SON, EIF3E, RPL5, ZNF778, PIM2, AZIN1, NBPF26, OGFOD1, KIN, UTP3, EIF6, MROH1, WDR43, MRPL18, RPS21, CTSB, AMOTL2, PCGF6, UPP1, SERPINH1, EIF2S2, EEF1G, COASY, ELOC, HELQ, FRMD6, RND3, PKP2, HSPD1, SRSF6, THUMPD3, COTL1, CEBPZ, SACK1A, CYCS, RPS2, CLTA, OST4, SLC22A3, CHMP2A, MT1X, CCT8, SPHK1, DUSP7, ZP3, PLPP5, ELOB, BRD2, TOP1, CKS2, MRPL33, DNAJA1, CXCL6, PROCR, PFDN2, RP9, AAR2, EIF1AX, MTF1, RPS11, POLR2K, CCDC174, ANXA8, EIF3I, PHF8, GTF3C4, CALM2, DCAF13, ZNG1E, ZNF717, RPS5, DNTTIP2, AIMP1, GTPBP4, RIOK2, SPOCD1, NKRF, AHSA1, GBP3, H4C9, PRKD2, VGLL3, RPL36A, HSPA1A, TAF13, TRA2B, RSRC2, ANTXR2, RPL13, FOXO3, TBCEL, HDX, RPS10, STAM, BASP1, GFUS, TBL1XR1, CCL2, SRP14, TTC14, NOCT, ZNF593, TOMM34, CD274, DCP1A, CCAR1, TGDS, PLRG1, SELENOS, NBPF14, NBPF9, KRR1, RPL13A, PCDH9, NPRL2, MYL12A, EXOSC4, NOLC1, DHRS1, PALB2, ST3GAL1, RSAD2, MRFAP1, PRPF39, TENT4B, IFITM2, HSPA4, SETD7, API5, DNAJB1, SF3B1, LAMC2, HNRNPC, ZNF550, UBE2D3, TMSB10, RPS18, PEA15, CSF2, ISY1, NOP56, CXCL8, RPL15, SH3BGRL3, ZNF654, S100A16, RBM7, PRRG3, SNIP1, TNFAIP6, SELENOK, NOP58, TSPYL2, RPL28, RBM5, COL11A1, KLF7, SF3B6, CAPG, ZNF398, ZNF410, MME, TAF7, TNFRSF10D, GCH1, NBPF10, RPL14, NUBP2, ZNF23, ARL8B, USP39, PLAUR, RNF4, RBM39, LAMB3, RPL17, ZPLD1, MT-ND1, INTS12, RHOC, MX1, KDM2A, PHLDA1, NCOA4, ALKBH5, ABT1, TMA7, YKT6, SNRPD2, CCN1, RAF1, PPP2R1A, MT-ND4L, TUBA1C, RPL32, ANXA8L1, MFAP1, GORAB, ZNF761, MEST, RABGEF1, DAD1, HSPA14, KPNA4, RPLP2, ORC5, LSM3, ARRDC3, LYAR, HMGA1, RAE1, DGUOK, ZNF141, RPL9, EIF4G2, ACVR2A, MT-ND4, RPL29, ATRAID, HNRNPU, ARL2BP, NAA50, DYRK3, SELENOW, SDC4, MT2A, BTF3, EIF4A2, ZPR1, USPL1, SIRT1, RAC2, ELK3, IFITM3, SRRM1, PRPF31, SERPINE1, NUCLEOLIN, STIP1, GHITM, ANXA1, MT-CO2, SNRPE, CDC26, UBB, RNF113A, CCDC59, ANXA5, ZNF557, SERP1, RPL19, ZSWIM1, PSME1, ZC3HAV1, TRAPPC2B, NDUFC2, NBPF19, GPATCH1, VEPH1, SHQ1, SNRPD1, GRPEL1, YRDC, IFI6, STX18, MSX1, RBM8A, PGM2, SART3, COXFA4, SCNM1, MTDH, ZNF701, UBL5, RAB34, LAPTM4A, EIF5, HBS1L, WDR3, NME6, DNAJB4, NSA2, DDX21, RPS7, RPL39, CASP1, KLK11, CWC25, ILF2, POP4, PAK1IP1, GTF2B, GTF2H3, RPS19, MBD1, NAA16, ZNF600, SDAD1, PPP2CA, ZNRD2, MAP2K3, TXNIP, SNRPB2, ADAMTS1, CXCL3, SLC43A3, NKX3-1, CSNK2A2, G0S2, ZYX, ID2, DLC1, RPS13, FGF2, ARPC2, CLIC2, TRPM4, PPP1R15A, NRIP1, PMAIP1, TIMM17A, PSMC4, STOML2, TXN, RGS2, SELENOT, S100A6, CDK11A, SGK1, FCF1, TAF2, FOSL1, PPP1R18, MAK16, NRBF2, SNAPC1, ZNF583, DPH3, DDR2, DUSP11, NOL10, PDRG1, MBOAT7, LSG1, INHBA, CHORDC1, NBPF20, NLE1, RGPD8, EIF1AD, BRIX1, PNO1, POMP, NDUFAF3, YTHDF2, PHF5A, CNBP, THUMPD2, PSMD8, IL6, EPM2AIP1, SLPI, MSANTD4, FSTL1, CCT6A, LRIF1, TRIM35, VIRMA, CD40, MAPRE1, BAZ1A, NT5DC2, COMMD1, EIF5B, RBBP6, HSPA6, HSPA8, SPTY2D1, SEPHS2, USP31, PHLDA2, MAP3K9, RPL7, UQCC5, GFPT1, TYW3, FLNC, AMD1, ZNF622, AXL, LCMT2, DCAF7, CCDC137, TSN, RPS25, TSPYL1, IL1A, GADD45A, CXCL1, SDE2, ZNF3, ISG15, FAU, TASOR2, SHC1, DSE, RPL24, NKIRAS2, IRF3, DNAJC3, ZDHHC6, RPS4X, ARHGEF26, PNP, MRPL44, NRAS, GPX8, CSGALNACT2, FLOT1, MT-ND5, GADD45B, FTH1, GFM1, ZNF808, RPSA, TXNL4B, RSL1D1, RPS16, SF3A3, ZFAND2A, SOD2, TAF1A, TSPAN1, MRM2, SAT1, HSP90AA1, BAG3, CD63, TCEAL9, DRAP1, S100A13, RHBDD2, RPS6, EIF3H, RANBP2, PDE12, DNAJC24, RPS15, FSD1L, FSTL3, EIF3M, GFM2, KRT81, NIFK, CDC37, SH3RF1, HSPH1, ARF4, IER5, PRDX1, WDR45, FERMT2, RPS3A, TCP1, FTSJ1, KARS1, ZNF331, TMEM33, ALAS1, CFL2, CLIC1, KCTD6, PSME2, TMEM208, MCFD2, TAGLN2, SMUG1, PFN1, PSMD6, MPHOSPH10, ZNF432, USB1, MPHOSPH6, MDH2, ETS1, PHLPP1, CAVIN1, CCT7, RCAN1, TRIM28, E2F4, ETV3, MT1E, TFIP11, HSPA5, HSPA1B, CHCHD2, ID3, RBBP5, IL32, PDE4DIP, GOLGA4, NUDC, HARS2, TNIP2, RBSN, SF3B5, ZNF350, PEX12, ASCC3, ZNF561, MORC3, ZNF460, FSD2, ICAM1, EIF3F, RNPS1, LCORL, ODC1, INHBB, NOB1, DEDD2, SLBP, RNF181, SLC3A2, AGTRAP, HSPB1, FOXN2, COPZ1, CD44, SAP18, CACYBP, EAF1, RPL41, MRTO4, NXT1, CFAP20, TOMM6, FTL, EBNA1BP2, RNASEH1, CSTF1, NUDCD1, RLF, RAB11FIP5, GPAM, POLR1F, COG3, CCT3, GMPPB, RHOA, ZNF585A, CHST3, PUF60, PRPF38A, KLF10, RPL35A, MRPS12, DNTTIP1, FGF23, NIP7, CDC42EP3, NOP10, NUDT21, TNFAIP3, FRG1, FICD, GPATCH4, YTHDC1, PCSK5, IFI16, RMND1, CCT4, MRPS17, RPL12, SDCBP, PSMC6, TGFB2, CCL20, ERCC4, IGFBP6, CPSF3, LOX, GNL3, GBP1, RPS9, RBM42, RPL27, EIF2AK2, SPCS1, ZNF841

Column: aging-11-102298-s004.xlsx-GSE781-Gene_symbol
Caption: 37 metastatic KIRC patient-derived xenografts (PDX) tissues. The detailed gene expression data were listed **Supplementary Table 6**
Genes (125): PLK2, CXCR4, CD70, SP100, BHLHE41, ITGB2, DDIT4, HLA-DMB, SAP30, ARHGAP25, S100A10, FXYD5, SPAG4, ANGPT2, ZNF395, MS4A6A, PSMB9, LOX, LIPA, LAPTM5, PLP2, SCARB1, ANO1, UNC5B, AXL, MCAM, PKM, PSMB8, BTN3A2, HLA-F, LGALS9, CD163, LRP1, SLC2A3, COXFA4L2, LY86, HIGD1B, STC2, GBP2, IFI16, HLA-DPB1, EGLN3, INHBB, ANGPTL4, FYB1, CX3CR1, PSORS1C1, CAV1, SEL1L3, TAGLN2, SCD, CA9, CXCL9, SLC15A3, MMP14, OLFML2A, APOC1, FHL1, PFKP, MYOF, ARHGDIB, BARD1, PRF1, PYGL, GM2A, HK2, FSCN1, TYROBP, TLR2, CSF1R, NKG7, GMFG, IGFBP3, ENTPD1, RGS5, HLA-DMA, HLX, CAVIN3, LCP2, PLEK, CD53, LGALS1, ISG15, HILPDA, FAM89B, SLC38A1, FABP5, LPCAT1, RASSF2, TMCC1, C1QB, LY96, NPTX2, HEY1, NINJ2, NOL3, RNASE6, NETO2, HCK, DEPP1, TNFAIP6, COL21A1, HCLS1, APOL1, AHNAK2, LAMA4, MSR1, VWF, HLA-DPA1, PMP22, SH3BGRL3, LOXL2, JAG1, VEGFA, FCER1G, PTPRE, GJA1, EHD2, CAVIN1, RGS1, ENO2, C1QA, RNASET2, CAV2, FN1

Column: aging-11-102298-s004.xlsx-GSE15641-Gene_symbol
Caption: 37 metastatic KIRC patient-derived xenografts (PDX) tissues. The detailed gene expression data were listed **Supplementary Table 6**
Genes (725): KLF6, DOCK9, AKR1B1, RGS10, PDE4A, PLOD1, PTCRA, PCDH11X, TMEM258, HLA-DQB2, EHD2, ZNF335, S100A11, MTHFD2, PROS1, COXFA4L2, SQOR, ISG15, CCL5, CBX3, CORO1C, EVL, MYDGF, ARHGDIB, IFNAR2, PSMB8, PRDX4, SAMSN1, CYRIA, SCG5, NAMPT, BTG1, SNRPD1, ANGPTL4, OPRPN, TAPBP, RARRES2, DNAH3, MASP1, UBE2L6, HCLS1, PPP4R3B, CD14, MAFB, SH3BGRL3, AGER, DARS1, MGLL, IL32, SUMO4, TRIM9, ANXA4, CACNG5, COL4A1, C3, CLTC, DEPP1, FSTL3, CDKN1A, VASH1, OAZ3, STX4, ABCD2, CHD5, HOXB3, GSC2, TNFAIP2, CCL18, TIAM1, ASH1L, PNMA2, IGFBP4, HK1, COL4A3, GINS3, FGF2, SCARB1, CORO1A, SLC35E1, PHAF1, PLP2, STAB1, SLC75A1, LAPTM5, KDELR2, BHLHE41, NMB, EMP3, SNX10, ELAC1, PLAGL1, GPR65, KSR1, HPS4, MBIP, SPAG6, SPG21, SEL1L3, CELF2, TNIP1, ITGB2, CXCR4, RGS5, TGFB2, FEN1, DSCAM, RBP1, MYOZ2, SIGLEC8, ZNF350, SIGLEC1, KRT18, CD300A, PLK2, ADM, ICAM1, SEC23A, TNNI3, ADD1, SRP72, IL26, ADAM9, GNG11, PLIN2, BCL6, C1RL, LGALS1, FOXJ3, IRF5, NF2, CDH6, COL5A1, UPK3A, IFNGR2, MARCKSL1, NEBL, ITGA3, COL1A1, PDC, APOBEC3G, HILPDA, LGALS3, PDGFA, KCNV2, TRIB3, ACLY, ZNF589, PLOD2, TSC22D2, SNAPC3, DOC2A, PLA1A, ZNF528, PHF3, CD163, CTNNA1, MALL, HLA-E, IKZF5, UBE2NL, CELSR3, AXL, TYMP, CEP55, DPYSL2, DEDD, ABLIM3, USP34, HLX, SPARC, NCK1, LDHA, SYCP1, RPL36, GJA4, WDCP, TBXAS1, IRAK1, MYOF, CAVIN1, ZFP30, KCNG1, OR12D2, SKI, RECQL, MARCKS, ATF2, NUP62, PCDH17, CSF2RA, HK2, FTO, PCLAF, TMEM184C, CCNB2, STS, ARHGEF17, TCF7, PLAAT4, SBNO1, PLAAT3, M6PR, INPP4B, DSC2, HDAC7, LRRC8B, GPI, SLAMF8, RGCC, MVB12B, TOP2A, GPNMB, BMP2, CENPA, TGM4, COL4A2, KIF25, ME1, KDM5B, MSR1, S100A10, WNK1, PLCH1, CACNB3, FAM149B1, VEGFA, PXDN, SUV39H2, TPM2, DSC3, YBX3, GMFG, ITGB3, PSMC4, DPYSL3, OSGIN2, THAP10, FLI1, S100A9, TMT1A, CD99, GDF11, DCC, KCNMA1, IGH, FCGR3B, MIF, LHFPL2, TUBB6, TRMT61A, TRPC3, UBA3, ENDOU, RACGAP1, WRAP53, UCN, GFPT2, CD47, FASTK, SLC7A11, TAF13, DEGS1, NIBAN1, AKR1C3, HLA-G, ANXA1, ABHD17A, NFX1, SLC4A7, IL4R, KLK2, SLC2A8, TUBG1, IRF7, TBL2, HEY1, PAK3, ZNF674, MET, IRF1, CSGALNACT2, MYH9, RPS19, TYROBP, LAMA5, POLR2C, FKBP11, NETO2, RAB5C, UCP2, SMPDL3A, UFD1, TRAF3IP2, DGKD, GRK5, GLUL, WIPF1, VSIG4, MTDH, TSPAN13, SYNPO, CSF2RB, C1QA, IFI16, ZSCAN31, FABP6, FGA, PLEKHA2, TNFRSF10C, ABCG1, YME1L1, TFPI, SERPINB1, DDB2, HLA-A, HLA-DPB1, ABCA1, LY6E, TGFBI, NPTX2, TLR3, CD44, SNAPC5, CLIC2, ALOX5, GBP1, STC2, DDIT4, SEC61G, TP53, DIRAS2, GM2A, PFN1, HLA-F, CPE, MOCOS, ANKRD34C, MBD4, CAVIN3, ACKR3, PADI4, EOGT, ARPC2, MTMR7, POSTN, PHLDA2, PDCD6, CNTNAP2, TLR7, TLCD3A, IFI27, PIDD1, CA6, CLEC4A, TECTA, NLGN4X, ROCK1, EDDM3A, TRA2A, VIM, STK39, NBN, HLA-DQB1, GTF3A, CLIC1, SEMA3D, PTK2B, LAMA4, PGAP4, PRKCH, MTCL1, SSPN, CMC4, SHANK2, ITPR3, CDK18, ADGRL4, GATAD1, TMEM140, H3C8, PGAM1, DIP2A, LYZ, MSLN, EMC1, CCND1, P4HA1, MICAL2, HBS1L, KANSL1L, PRIM2, IMPACT, RNASEH2B, CD96, DNAAF8, LAT2, KMT2A, SLC2A1, WWC3, TUBA1C, CD93, TYMS, TNFAIP8, OLFML2B, C1R, HSPB3, VKORC1, MAP4K4, SIRPA, METTL13, FLT1, TFPI2, CKLF, CEBPB, RNASE2, KIF5C, NOL8, HTATIP2, HPCAL1, DUOX1, PBXIP1, DCAF6, CLEC5A, BNIP3L, CD36, YTHDF3, KLHL9, HOXB9, FBL, GAL3ST4, FLNA, EIF4EBP1, SSR4, RAP2B, EVI2A, PDLIM1, SMCHD1, APOL1, DRAM1, CCHCR1, CYBC1, ICOS, SYCE1L, WWP1, USH1C, GNL3L, YEATS2, PPP2R3A, RAC2, SLC16A1, RAD51, SEZ6L2, CYP2E1, GAS2L1, LATS1, PHKA2, GZMA, OPRM1, LOX, LYN, IL10RA, ACRV1, PDE4B, SHOX2, PTPRR, FHL1, CARS1, TGFB1, ANXA2, PTPRC, SPAG4, RAB31, ARPC1B, NLGN1, CLEC7A, SLC6A8, GRN, HLA-B, GPX1, CSTB, COL5A2, POLE2, TUBA1A, DDX41, CSTA, C1QB, PKM, ADAM12, NUCB2, RAD51AP1, CPNE1, NPM1, PLEKHO1, KIF1C, PI3, VOPP1, CCND2, CDK1, RYR1, TCF4, EFNA1, TAP1, MYH1, RCN1, CCDC91, SPARCL1, SPAST, ZNF200, MYO1F, RUFY3, PECAM1, TRAF3IP3, VWF, TMEM100, THRB, TNFAIP3, PCDHGC3, LIPA, CHST15, PHEX, ADCY7, SSR2, BCAT1, SRGN, MLXIP, MFN2, LMAN1L, HNMT, ZNF710, ACTMAP, ZNF395, SPATA20, ENO2, TGM2, LOXL2, FN1, INHBB, TUBA1B, NOTCH3, CST7, APOL2, AHR, GALNT2, LST1, HLA-DRB1, CREB1, GJA1, ZNF614, KRT8, MAGED2, EIF3M, NUPR1, GP6, RAC1, MAN2B1, PLXND1, ZIC4, HTRA1, MADCAM1, BICRAL, BTN3A2, ELF4, ACTN1, FXYD5, GAL3ST1, MKRN3, POMT2, COL3A1, DERL1, COL1A2, ARL4C, TNFAIP6, HLA-DPA1, CKAP4, PSMB9, FCER1G, FBN1, MPZL1, TMCC1, TMEM45A, VCAN, ELOC, KIF18A, TRPC4AP, SERPINH1, ANGPT2, PGAP2, NMI, TUBB, ITGA5, NDRG1, PFKP, CFB, ZNF93, CYP2C9, H1-3, TGM1, BNIP3, CAV2, RAI14, CYP2J2, STAT1, RUNX3, EFHD2, CDC27, TRIM3, SGCD, POU3F4, SPATA7, SLC6A3, TFF2, PLA2G5, PRDM5, EIF2AK2, LY96, TPI1, RFTN1, BTN3A3, CA9, TBC1D22A, RNASE6, PGF, SEC24D, TCIRG1, NXN, TMED9, PHLDA3, MAD2L1, AHNAK2, SCD, NXT2, CPAP, HLA-DMA, RNASET2, SHC1, EGLN3, HLA-C, CD27, BIRC3, PLXDC1, NAP1L1, RBCK1, TAX1BP1, MTUS2, KDM4C, LGALS9, TMSB10, HIPK3, KITLG, UTP14A, EGFR, LILRA3, ALDOA, KCNE4, LPGAT1, HSPB8, IGFBP3, PEA15, ZC3H13, SAP30, C1S, DSTYK, SLC39A14, PTPA, MICALL2, FAM89B, NTAN1, MINAR1, NUBP2, LHCGR, MCAM, COA4, NOL3, SLC49A3, GZMB, GNAT2, SHMT2, COL6A3, RB1, ABCB11, LAMC1, MATCAP2, THEMIS2, SLC2A3, CLEC2B, FABP5, ARHGAP1, ABCC3, ST8SIA1, B3GALT2, PLOD3, PPP1R3C, APOC1, SLC25A30, HMOX1, ERN2, LPCAT1, AMBRA1, ZNF593, SLC38A1, POLH, SHISAL1, MOCS1, SULF1, NKG7, NR3C1, MCM5, PTGDR, ERCC8, METAP2, CSF1R, PSMB10, CARS2, LLGL2, TGFA, YWHAH, B3GNT4, NT5DC2, CAV1, IBA57, RGS1, BRS3, TIMP1, PGK1, MMP14

Column: aging-11-102298-s004.xlsx-Common_elements-Supplementary_Table_6_The_detailed_gene_expression_of_GSE781_GSE15641_and_GSE73121
Caption: 37 metastatic KIRC patient-derived xenografts (PDX) tissues. The detailed gene expression data were listed **Supplementary Table 6**
Genes (10): TNFAIP6, IFI16, LOX, CAVIN1, PLK2, INHBB, ISG15, SH3BGRL3, AXL, MCAM
